Paper: PMC8314594
Source: Rummagene, which extracts columns of genes from supplementary tables. Genes are given as human symbols even where the study used another organism, and not in the table's order.

Column: 12935_2021_2058_MOESM3_ESM.doc-0-ID
Caption: chart was shown in Additional file 1: Figure S1. Using R programming language (Version **3**)  Additional file 3: Table S2. Identification of DEGs associated with lymph node metastasis of CRC
Genes (33): BANK1 C16orf54 C7 CCDC102B CCL11 CCL19 CCR7 CD22 CD3E CD52 CD69 CR2 FCMR FDCSP GZMK HLA-DOA HLA-DOB HS3ST2 LILRA4 LTB MMP1 MMP3 MS4A1 PCDH18 PCOLCE2 PVRIG SASH3 SELL SLAMF6 TRAT1 TRIM22 VPREB3 WNT5A
